Paper: PMC8994489
Gene lists read by software from the paper's tables and supplementary files (Rummagene). Names were converted to human gene symbols, whatever the organism studied; row order is not kept.

Column: v1.xml-Table_2-Gene
Genes (9): ELF5, DLK1, VAV3, SOCS2, IGFBP5, RUNX2, SCIN, SASH1, CDC42EP5
